Gene lists read by software from the paper's tables and supplementary files (Rummagene). Names were converted to human gene symbols, whatever the organism studied; row order is not kept.

Genes (7): MYH8 KLHL41 DES MYH3 MYL4 DDX31 MYH2
Column: 42003_2025_9180_MOESM1_ESM.pdf-71-Gene

Genes (5): HSP90AB1 AHSG PLEC MYH3 DES
Column: 42003_2025_9180_MOESM1_ESM.pdf-72-MYH2_1

Genes (26): TLR2 NNAT KCNE4 BCAM RAMP3 NEB CDH17 SCG2 SLC2A4 LPAR3 SDK2 RYR1 PSTPIP1 VCAM1 CBLN4 NPY1R SFMBT2 KCNAB1 MYMK MAP4 MYPN PRG4 CXCL10 OXT RGS16 VWA5A
Column: 42003_2025_9180_MOESM1_ESM.pdf-75-Unnamed_0

Genes (6): F2 F10 F7 F3 F8 F9
Column: 42003_2025_9180_MOESM4_ESM.xlsx-Selection_of_diff_medium-donor

Paper: PMC12748566
